Source: Rummagene, which extracts columns of genes from supplementary tables. Genes are given as human symbols even where the study used another organism, and not in the table's order.

Genes (33): AKR1B10, AZGP1, B2M, BTN1A1, CASP4, CDC42BPB, CTSV, F10, FBLN1, FSTL1, FTH1, IFI30, IL1RN, ITIH1, KLK6, LUM, MAPK14, MFAP1, NEU1, NHLRC2, NLN, PGLYRP2, PLA2G15, PLAT, PRB3, PRSS2, PRSS22, PXDN, SCGB1A1, SLURP2, STATH, THSD4, WFDC2
Column: molecules-27-01108.nxml--Gene_Symbol
Caption: the proteins whose Gene Ontology “Cellular Component” annotation reported “extracellular” as a key word (**Table 1**)  List of the significantly quantified proteins whose “cellular component” is annotated to be “extracellular”. Each protein is reported with its accession, gene name, TVE vs. control abundance ratio, and the related p-valueAKR1B10PRSS22CASP4CTSVNHLRC2CDC42BPBTHSD4MFAP1PRSS2KLK6PGLYRP2FBLN1NEU1BTN1A1FSTL1MAPK14NLNPLA2G15F10IFI30PLATITIH1FTH1AZGP1LUMPXDNWFDC2IL1RNB2MSTATHSCGB1A1SLURP2PRB3

Paper: PMC8839156
